Gene lists read by software from the paper's tables and supplementary files (Rummagene). Names were converted to human gene symbols, whatever the organism studied; row order is not kept.

Genes (8): ITGB1 CYP2B6 CYP11A1 INSL3 GATA1 AR STAR GAPDH
Column: ao5c02017.nxml-2-genes

Genes (9): ATF6 STAR GFRA1 GAPDH EIF2AK3 ITGB1 DDIT3 AR SOX9
Column: ao5c02017.nxml-3-antibody

Paper: PMC12508973
